Paper: PMC11178531
Source: Rummagene, which extracts columns of genes from supplementary tables. Genes are given as human symbols even where the study used another organism, and not in the table's order.

Column: jci-134-179848-s037.xlsx-SFig_2A_-_Maternal_serum_96hrs-Unnamed_0; jci-134-179848-s037.xlsx-SFig_2B_-_Maternal_serum_36hrs-Unnamed_0; jci-134-179848-s037.xlsx-SFig_2C_-_Fetal_serum_36hrs-Unnamed_0
Genes (10): CCL2 CXCL1 CXCL10 IL10 IL15 IL17A IL2 IL27 IL5 IL6
